Gene lists read by software from the paper's tables and supplementary files (Rummagene). Names were converted to human gene symbols, whatever the organism studied; row order is not kept.

Genes (6): GAPDH, THBS4, PDGFC, PDGFD, PDGFRB, PDGFA
Column: cancers-12-02533.nxml--Gene
Caption: 3-phosphate dehydrogenase (GAPDH) was used as an endogenous control. Primer sequences are shown in **Table 2**  The sequence of primersPDGF-APDGF-BPDGF-CPDGF-DPDGFRTHBS4GAPDH

Paper: PMC7564555
